Paper: PMC7027055
Gene lists read by software from the paper's tables and supplementary files (Rummagene). Names were converted to human gene symbols, whatever the organism studied; row order is not kept.

Column: 12860_2020_251_MOESM2_ESM.txt--nearest_gene
Caption: were aligned to the HG19 genome with Bowtie1.1 [40], and analyzed with HOMER [41], MACS**2**  Additional file 2: Table S2. Table of 8742 p53 ChIP peaks reported in this study. Table includes chromosome number, peak start and end coordinates, whether the peak was variably bound across 12 cell lines in this study (494 peaks marked by ‘1’ in the ‘variable peak’ column), the nearest associated gene to each peak as well as the normalized peak intensities for each cell line in this study and in published datasets (Additional file 4: Figure S1, Additional file 1: Table S1)
Genes (2350): AACS AADACL4 AAR2 AARS1 AARS2 ABCA12 ABCA7 ABCB6 ABCC10 ABCC3 ABCC8 ABHD14B ABHD16A ABHD17A ABLIM2 ABR ABTB1 ACCS ACER2 ACOX3 ACP2 ACP7 ACSF3 ACTB ACTL7A ACTR3B ACTR3C ACY3 ACYP2 ADAM12 ADAM21 ADAMTS14 ADAMTS3 ADARB1 ADAT1 ADAT2 ADAT3 ADCK5 ADGRF1 ADGRG1 ADI1 ADK ADORA2B ADPRS ADRB2 ADTRP AEBP2 AEN AFAP1L2 AGAP3 AGBL5 AGK AGTPBP1 AHCY AK1 AK3 AKAP10 AKAP13 AKAP3 AKR1A1 AKR1B15 AKR1C2 AKR1C3 ALCAM ALDH1A3 ALDH2 ALDH3A1 ALDH3B1 ALDH7A1 ALDOA ALG1 ALG10 ALG10B ALG14 ALG3 ALKBH2 ALKBH5 ALLC ALOX15B ALOX5 ALOX5AP ALOXE3 AMACR AMBP AMDHD2 AMIGO2 AMIGO3 AMN1 AMOTL2 AMPD2 AMZ1 ANAPC16 ANAPC5 ANGPTL4 ANK1 ANK3 ANKK1 ANKLE2 ANKRA2 ANKRD1 ANKRD13D ANKRD17 ANKRD18A ANKRD2 ANKRD35 ANKRD40 ANKUB1 ANO9 ANP32D ANXA2 ANXA4 ANXA5 ANXA6 AP2A1 AP3B2 AP3S2 AP4B1 AP4E1 AP5M1 AP5S1 API5 APLP1 APOB APOBEC3C APOBEC3H APOL2 APOLD1 APP APPBP2 APTX AQP8 AQR ARAP1 ARC ARFGAP2 ARHGAP1 ARHGAP22 ARHGAP39 ARHGAP4 ARHGAP5 ARHGDIA ARHGEF1 ARHGEF12 ARHGEF3 ARHGEF39 ARID3A ARID3B ARIH2 ARL14EP ARL3 ARL6IP4 ARL8B ARMCX5-GPRASP2 ARSD ART3 ASAH2B ASB2 ASB5 ASB6 ASCC3 ASNS ASNSD1 ASPG ASTN2 ATAD2B ATAD3A ATE1 ATF3 ATF5 ATG14 ATG4C ATIC ATM ATP1A2 ATP5F1E ATP5MC2 ATP5MF ATP5MGL ATP5MJ ATP5PO ATP6V0D1 ATRN ATXN2L ATXN3 AURKAIP1 AURKB AXL B3GALT4 B4GALT7 B9D1 BACC1 BAG6 BAIAP2 BAIAP2L1 BAX BBC3 BBS1 BBS2 BBS7 BCAP29 BCAR1 BCL2L13 BCL3 BEST1 BEST3 BFSP1 BICC1 BICD2 BIN1 BIRC7 BLOC1S2 BMF BMP7 BMS1 BNIP1 BRCA1 BRD2 BRF2 BSCL2 BSG BTG2 BTG3 BTG4 BUD13 BUD23 C10orf88 C11orf68 C11orf86 C11orf98 C12orf57 C17orf75 C18orf21 C18orf32 C18orf63 C19orf33 C19orf47 C19orf53 C19orf81 C1GALT1 C1QL4 C1QTNF1 C1QTNF12 C1orf198 C1orf74 C20orf144 C20orf203 C21orf91 C2CD2 C2orf42 C2orf76 C3orf62 C5AR1 C6orf47 C6orf52 C6orf58 C8orf58 C9orf85 CABP1 CACTIN CADM2 CALM1 CALML6 CAMKK2 CAPN2 CARD10 CARD16 CARD19 CASC3 CASKIN1 CASQ2 CASZ1 CATSPERG CAV3 CAVIN1 CAVIN2 CBFA2T2 CBLC CBY3 CCAR2 CCDC117 CCDC124 CCDC15 CCDC150 CCDC174 CCDC182 CCDC190 CCDC200 CCDC24 CCDC30 CCDC59 CCDC80 CCDC83 CCDC85B CCDC86 CCDC88A CCDC88B CCDC9 CCDC90B CCIN CCL20 CCM2 CCN1 CCN4 CCN5 CCNC CCNG1 CCNI2 CCR7 CCT4 CD248 CD2BP2 CD300LD CD63 CD68 CD82 CDC23 CDC25C CDC42BPG CDCA4 CDH1 CDH24 CDH8 CDIPT CDK10 CDK11B CDK12 CDK15 CDK5R2 CDK5RAP1 CDKAL1 CDKN1A CDKN2AIP CEBPE CEL CELA3B CELSR1 CENPC CENPP CEP112 CEP120 CEP164 CEP295 CEP85L CERS5 CERS6 CES2 CES3 CETP CFAP144 CFAP20 CFAP263 CFAP298 CFAP410 CFAP418 CFLAR CGB7 CHCHD2 CHMP1B CHMP2A CHMP3 CHMP6 CHRDL2 CHST12 CHST6 CIAO2B CIC CIMIP2C CIMIP5 CIPC CKAP2L CLASRP CLBA1 CLCA2 CLDN1 CLDN2 CLDN4 CLEC18B CLIC6 CLIP2 CLK1 CLK3 CLN3 CLN5 CLNS1A CLP1 CLU CLUL1 CMBL CMIP CMTR2 CNFN CNKSR3 CNN1 CNOT10 CNPPD1 CNTROB COBL COIL COL16A1 COL1A1 COL21A1 COL27A1 COL4A5 COL7A1 COLEC10 COLEC11 COMMD2 COMT COPS2 COPS4 COPS7A COPS7B COPS8 COQ3 COQ4 COQ5 COQ8A COX16 COX19 COX5A COX7A2 COX8A COXFA4 COXFA4L2 COXFA4L3 CPEB4 CPLX2 CPNE7 CPNE8 CPPED1 CPS1 CPSF1 CPSF7 CRELD1 CREM CRH CRISPLD2 CRK CRPPA CRTAM CRTC1 CRYAA CSGALNACT1 CSNK2A1 CSRNP2 CSRP1 CST3 CST6 CSTF2 CTDSP1 CTNNB1 CTSD CTSO CUEDC1 CUEDC2 CUL2 CUL7 CWC25 CWF19L1 CWF19L2 CXCL1 CXCL17 CXCL2 CYB561A3 CYB561D1 CYB5R4 CYBA CYBC1 CYFIP2 CYP20A1 CYP2B6 CYP2W1 CYP3A7-CYP3A51P CYP4F2 CYP4F3 CYP4V2 CYREN CYRIB CYSRT1 CYTH1 DAB2IP DAGLB DAO DBNL DBT DCAF10 DCAKD DCDC2 DCP1A DCP1B DCPS DCT DCXR DDAH2 DDB2 DDIT4 DDOST DDR1 DDX1 DDX18 DDX20 DDX41 DDX46 DDX47 DDX51 DDX55 DECR2 DEF8 DEFB129 DEFB132 DENND2D DENND4B DENND6A DENND6B DENR DET1 DGAT1 DGKA DHDDS DHDH DHRS13 DHRS2 DHRS3 DHRS9 DHTKD1 DHX16 DHX8 DIMT1 DISP1 DKK1 DLC1 DLX4 DMAC2 DMAP1 DNAH2 DNAH3 DNAI3 DNAJB1 DNAJB12 DNAJB2 DNAJB4 DNAJC11 DNAJC5B DNAJC9 DNLZ DNPH1 DOT1L DPH1 DPH5 DPH7 DPP8 DPP9 DPY19L4 DRAM1 DRC10 DRG2 DSG3 DSTYK DTWD1 DTWD2 DUS1L DUSP12 DUSP14 DUSP7 DVL2 DYNC1H1 DYNC2I2 DYNLRB1 DYNLT4 DYRK1B DYRK3 DYRK4 E2F6 E2F7 E4F1 EAPP EBI3 ECD ECI1 EDA2R EDC4 EDDM3A EDIL3 EDN2 EDNRB EEA1 EEF1A1 EEF1E1 EEF1G EEF2K EEFSEC EEIG1 EFCAB10 EGLN2 EHD1 EHHADH EI24 EIF1AD EIF2B4 EIF2D EIF3A EIF3D EIF3F EIF3K EIF4A3 EIF4G2 EIPR1 ELAC1 ELAC2 ELAPOR2 ELFN2 ELK3 ELP6 EMC4 EMP1 ENC1 ENKUR ENTPD4 ENTPD6 ENTPD8 EPB41L1 EPHA2 EPHB3 EPHB4 EPHX1 EPN3 EPS8 EPS8L2 EPSTI1 ERBB2 ERCC1 ERCC5 ERI1 ERICH4 ERLIN2 ERN1 ERN2 ERRFI1 ERVH48-1 ESCO1 ESPNL ESR2 ESRP2 ETS1 ETV1 ETV4 ETV5 EVPL EXD1 EXD3 EXOC2 EXOC3L4 EXOC5 EXOSC6 F2 F2RL1 F2RL2 FABP6 FADS1 FAH FAHD2A FAM114A2 FAM131A FAM13A FAM168A FAM174C FAM184A FAM221B FAN1 FANCA FAS FASN FASTKD4 FBF1 FBXL12 FBXL18 FBXO22 FBXO31 FBXW7 FBXW9 FCGBP FCGR3A FCHO2 FDXR FER1L6 FGF1 FGFR4 FHL2 FIGNL1 FIS1 FKBP2 FKBP9 FLAD1 FLNA FLOT1 FLYWCH1 FMC1 FMO4 FN3KRP FNTA FOSL1 FOXJ3 FOXO3 FOXRED2 FOXS1 FRA10AC1 FRG1 FRMD4A FRMPD2 FSCN1 FSTL3 FTH1 FTL FUBP1 FUCA1 FUNDC2 FXN FXYD2 FZD1 G6PC3 GABARAP GABARAPL1 GABPB2 GABRE GADD45A GADD45B GAL3ST1 GALE GALNT11 GALNT9 GAPVD1 GAS7 GASK1B GATD3 GBA1 GBE1 GBX2 GCC2 GCFC2 GCNT1 GDF15 GDF9 GEMIN7 GET4 GFER GFM1 GFUS GGA1 GGA2 GGCX GHDC GIN1 GIP GJC1 GKN1 GLE1 GLIPR1L1 GLIS3 GLT6D1 GNA12 GNAI1 GNAI3 GNAL GNAQ GNB2 GNPDA1 GOLGA1 GOLGA3 GOLIM4 GOLM1 GOSR1 GOT2 GPAA1 GPATCH1 GPC1 GPC6 GPHN GPN2 GPR137 GPR19 GPR37L1 GPR87 GPRC5A GPRIN2 GPSM3 GPX1 GRAMD1A GRAMD2A GRIFIN GRN GRWD1 GSDMD GSE1 GSK3B GSS GSTA4 GSX2 GTF2B GTF2H3 GTF2H4 GTF2I GTF3C3 GTF3C6 GYPC GYS1 H1-2 H1-3 H2AC17 H2AC20 H2AX H2BC11 H2BC12 H2BC17 H2BC5 H2BC9 H3C1 H3C4 H4C11 H4C12 H4C16 H4C2 H4C3 H4C4 H4C5 H4C8 HAAO HAUS1 HAVCR1 HAX1 HBEGF HCN2 HDAC10 HDAC5 HDAC7 HEATR5A HEG1 HELQ HELZ HEMK1 HERC5 HERC6 HERPUD1 HES2 HEXB HGFAC HHAT HIBADH HIC1 HIRIP3 HKDC1 HMGB1 HMGN4 HMOX1 HMX3 HNRNPA1L2 HNRNPDL HNRNPUL1 HOXD8 HPS1 HPS4 HRCT1 HS3ST6 HS6ST1 HSBP1L1 HSD11B1 HSD17B14 HSPA12A HSPA1A HSPA4L HSPA5 HSPA6 HSPG2 HTATIP2 HTR1D HTR5A HTRA1 HTT ICAM2 ICAM4 ICOSLG IFRD1 IFT38 IFT56 IFTAP IGDCC4 IGFBP4 IGFBP7 IGFL3 IGFN1 IKBIP IKBKE IL18 IL19 IL1A IL1B IL20 IL21R IL24 IL33 IL40 IL4I1 ILF2 IMPA1 IMPDH1 IMPDH2 INA INKA2 INO80C INPP4A INPP5B INPP5E INSM1 INTS1 INTS12 INTS14 INTS15 INTS3 INTS5 INTS6 IP6K2 IP6K3 IPO13 IPO4 IRAG1 IRAG2 IRAK1 IRF1 IRF2BP2 IRF9 IRX3 ISG20 ISLR ISOC2 IST1 ITFG2 ITGA3 ITGAM ITGB5 ITGB6 ITPRIPL2 IZUMO1R JAG1 JMJD7-PLA2G4B JOSD2 JPT1 JRK JUNB JUP KANK1 KANSL3 KAT6A KAT7 KATNBL1 KBTBD4 KCNAB2 KCNIP3 KCNJ11 KCNJ15 KCNJ18 KCNK9 KCNMA1 KCNN4 KCTD14 KCTD15 KCTD5 KDM1A KDM2A KDM3A KDM3B KDM4A KDM4B KDM5C KDSR KEAP1 KIAA0232 KIAA0586 KIAA0930 KIF16B KIF27 KIF2C KIF6 KIFC1 KIRREL1 KLF16 KLHDC4 KLHDC7A KLHL11 KLHL12 KLHL20 KLHL27 KLHL30 KLRG1 KMT2D KMT5C KNL1 KPNA6 KRABD2 KRABD3 KRABD5 KRT17 KRT28 KRT32 KRT33B KRT7 KRT8 KRT80 KRT86 KRTAP10-2 KRTAP10-7 KRTAP4-8 KYNU L3MBTL3 LAD1 LAG3 LAMA3 LAMP1 LATS1 LATS2 LBX1 LCA5 LDAH LDHD LDLR LEMD2 LEP LGALS3BP LGALS7 LGALS7B LGR6 LIF LIMK1 LIMK2 LIMS1 LINGO1 LLGL2 LLPH LMAN1L LMAN2 LMNA LMNB1 LOC102724652 LOC728743 LONP1 LOXL4 LPCAT2 LPCAT3 LPIN1 LPXN LRATD1 LRFN3 LRP1 LRP8 LRRC14 LRRC20 LRRC37A3 LRRC43 LRRC47 LRRC59 LRRN4CL LTA4H LTBP2 LTBR LY6K LYSMD1 LZTR1 MAB21L3 MACROD1 MACROH2A1 MADCAM1 MAFK MAMDC2 MAML2 MAN2C1 MAP1LC3C MAP2K2 MAP2K3 MAP2K7 MAP3K14 MAP3K7CL MAP3K9 MAP4K2 MAP4K4 MAPK12 MAPK8IP3 MAPRE3 MARCHF4 MARCHF7 MAST3 MAST4 MAT2A MB MBTPS2 MC1R MCC MCHR1 MCHR2 MCM8 MCOLN1 MCTP1 MDK MDM2 MDM4 MDN1 MDP1 MED10 MED11 MED14 MED16 MED18 MED23 MED26 MED4 MEFV MEI1 MEIG1 MELTF MEMO1 MEPE METAP1 METAP1D METTL1 METTL15 METTL21A METTL21C METTL26 METTL8 MFF MFGE8 MFN2 MGAT1 MGAT5B MGRN1 MICA MICALL1 MICALL2 MICB MIEN1 MIMS2 MIS18A MISP MITD1 MKNK2 MLANA MLF2 MLIP MLKL MLLT1 MLST8 MMP24OS MNAT1 MNX1 MOB1A MOB3A MOB4 MORC3 MOV10 MPLKIP MPND MPP3 MPV17 MPZL1 MRAS MREG MRFAP1 MRI1 MRPL1 MRPL11 MRPL17 MRPL21 MRPL24 MRPL27 MRPL28 MRPL3 MRPL34 MRPL36 MRPL39 MRPL4 MRPL40 MRPL44 MRPL48 MRPL49 MRPL53 MRPL58 MRPS10 MRPS15 MRPS17 MRPS23 MRPS25 MRPS26 MRPS31 MRPS5 MSANTD3 MSGN1 MSH3 MSTN MSTO1 MT1E MTA2 MTBP MTCH2 MTCL2 MTERF1 MTERF4 MTF2 MTFP1 MTG1 MTG2 MTHFD1L MTHFD2 MTHFD2L MTIF2 MTMR1 MTMR14 MTO1 MTSS2 MTUS1 MTX2 MUC12 MUC2 MUC22 MUC5AC MVB12A MXD4 MXRA7 MYBL2 MYBPC3 MYEOV MYG1 MYLK2 MYNN MYO3B MZT2B NAB2 NACA NAGK NAGLU NAGPA NANOS3 NANS NAPA NAPRT NAT14 NBAS NBPF1 NBPF10 NBPF15 NCAPG2 NCBP3 NCK2 NCOA7 NCOR2 NDST1 NDST2 NDUFA11 NDUFA12 NDUFA13 NDUFA2 NDUFAB1 NDUFAF1 NDUFAF8 NDUFB6 NDUFB7 NDUFC1 NDUFC2-KCTD14 NDUFS4 NDUFS6 NDUFS7 NECAB3 NECAP2 NECTIN1 NECTIN2 NECTIN4 NEDD4 NEDD4L NEK6 NELFB NELFE NES NEURL1B NFATC2IP NFATC3 NFE2L2 NFKBID NFX1 NFYC NHERF1 NHLH2 NHSL3 NIBAN2 NID1 NINJ1 NIPSNAP2 NKAIN4 NKIRAS1 NKIRAS2 NLE1 NLRP6 NMBR NME1-NME2 NNMT NOC3L NOL10 NOL12 NOL4L NOL9 NOLC1 NOP14 NOP16 NOP2 NOP53 NOP58 NOPCHAP1 NOSIP NOTCH2 NPAS1 NPAS4 NPC1 NPC1L1 NPHP1 NPLOC4 NPW NR1H2 NR1H4 NR2C2AP NR2E3 NR4A1 NRAS NRCAM NRG4 NRTN NSA2 NSFL1C NSL1 NSMCE4A NSUN4 NSUN5 NT5C NT5M NTAN1 NTF3 NTHL1 NTMT1 NTPCR NUCB2 NUCKS1 NUDT1 NUDT19 NUDT8 NUDT9 NUFIP1 NUP133 NUP155 NUP188 NUP54 NWD1 NXF1 NXNL1 NYNRIN OAF OAZ1 OAZ3 OGT OLIG1 OMA1 ONECUT3 OPA1 OPRD1 OPTC OR10AD1 OR10V1 OR2A14 OR2G2 OR52E8 OR9Q1 ORAI3 ORC6 OSBPL11 OSBPL3 OSR1 OST4 OTOP1 OTUB1 OTUD7B P2RX2 PAAF1 PABPC1L PABPC4 PABPN1 PADI2 PAFAH2 PANK1 PANK2 PAPLN PAPOLG PARD6B PARK7 PARL PARP16 PARP6 PAX8 PAXBP1 PCARE PCBD2 PCBP4 PCID2 PCIF1 PCLAF PCNA PCNP PDCL3 PDE2A PDE4C PDIA4 PDIA5 PDLIM1 PDSS2 PDXK PDZD9 PDZK1IP1 PDZRN3 PEBP4 PEMT PEX16 PEX39 PEX5L PFAS PFKFB3 PFKP PGAP3 PGBD2 PGBD4 PGF PGLYRP1 PGPEP1 PGRMC2 PGS1 PHACTR3 PHACTR4 PHAX PHB2 PHF1 PHF19 PHF21B PHKG2 PHLDA3 PHLDB2 PHOX2A PHPT1 PHYHIP PIDD1 PIGB PIGL PIGR PIGS PIK3R3 PIKFYVE PISD PKD1L2 PKP1 PLA2G2F PLAAT4 PLAU PLB1 PLCB4 PLCD3 PLEC PLEKHF1 PLEKHG2 PLEKHM3 PLK2 PLK3 PLK4 PLLP PLXDC1 PLXNA1 PLXNB1 PLXNB2 PMAIP1 PMEPA1 PMF1-BGLAP PMS2 PMVK PNPT1 PNRC1 PNRC2 POFUT3 POLD1 POLD3 POLE POLG POLG2 POLQ POLR1F POLR2A POLR2C POLR2H POLR2M POLR3A POLR3B POLR3C POLR3E POLRMT POM121C POP7 POR POU2F3 POU3F1 POU5F1B PPARGC1B PPCDC PPFIBP2 PPIH PPIL3 PPL PPM1D PPP1R12B PPP1R18 PPP2CB PPP2R5B PPP4R3A PPP6C PPP6R1 PPP6R2 PRAF2 PRAM1 PRDM1 PRDM11 PRDX1 PRDX3 PRICKLE1 PRKAB1 PRKACB PRKAG1 PRKAG2 PRKCE PRKRIP1 PRLH PRMT5 PRODH PROM1 PROZ PRPF18 PRPF31 PRR13 PRR19 PRR5 PRSS22 PRSS27 PSAP PSAT1 PSCA PSD2 PSEN1 PSG3 PSG8 PSMA1 PSMA3 PSMC1 PSMD12 PSMD3 PSMD8 PSRC1 PSTPIP2 PTEN PTER PTGER1 PTGES3L-AARSD1 PTK2 PTK6 PTP4A1 PTP4A2 PTPN2 PTPN23 PTPN9 PTPRB PTPRG PTPRH PTPRJ PTPRU PUM2 PUM3 PUS1 PYGO2 R3HCC1 R3HCC1L RAB10 RAB19 RAB3GAP1 RAB40C RABAC1 RABGEF1 RABGGTA RABIF RAD17 RAD23A RAD23B RAD50 RAD51C RAD54L2 RAD9A RAI14 RALGDS RANBP2 RANBP6 RAP1GDS1 RAP2B RAPGEF1 RAPGEF3 RAPGEF4 RAPGEF5 RAPH1 RARA RARS1 RASGRF1 RASSF5 RBAK-RBAKDN RBBP5 RBM14 RBM17 RBM25 RBM28 RBM42 RBM45 RBM47 RBM8A RBSN RCAN1 RCBTB1 RCC1L RCC2 RCCD1 RCE1 RCL1 RCN1 RCOR3 RELA REN REPIN1 RESF1 RETSAT REV3L REX1BD REXO4 RFFL RFT1 RFX1 RFX7 RFXANK RGL2 RGS5 RHOH RHOT2 RILPL1 RIMBP3C RIN1 RINT1 RIPK1 RIPOR3 RIT1 RLIG1 RMC1 RMND1 RMND5B RND3 RNF135 RNF14 RNF166 RNF181 RNF19B RNF213 RNF223 RNF225 RNF8 RNPC3 ROM1 RPL10A RPL11 RPL18A RPL22L1 RPL24 RPL26 RPL27 RPL28 RPL36A-HNRNPH2 RPL37 RPL38 RPL5 RPP14 RPP25 RPS10 RPS14 RPS15 RPS19 RPS20 RPS27L RPS3A RPS4X RPS6KA1 RPS6KB2 RPS7 RPS9 RPTN RPTOR RPUSD3 RRAD RRM2B RRP15 RRP36 RSAD1 RSPH3 RSPH6A RSRP1 RTL5 RTL8A RUFY1 RUFY3 RUNX1 RUNX3 RWDD1 RXRA S100A13 S100A2 S100A6 S100PBP SAAL1 SAC3D1 SACK1G SACS SAE1 SAMD4B SAMD9 SAR1B SART1 SAT1 SAV1 SBF1 SBK3 SCAMP3 SCAND3 SCAP SCFD1 SCGB1A1 SCN2A SCN4B SCP2 SCRIB SDAD1 SDC4 SDHAF3 SDR39U1 SEC13 SEC14L1 SEC14L5 SEC16A SEC16B SEC23IP SEC24C SEC31A SECISBP2 SECISBP2L SECTM1 SEL1L3 SELENOH SELENOM SELENOT SEMA3C SEMA4A SEMA5B SEMA6A SEPTIN11 SEPTIN9 SERINC5 SERPINA2 SERPINB6 SERPINE1 SERTAD1 SESN1 SESN2 SETD9 SF3A3 SF3B6 SFN SFSWAP SFXN2 SFXN3 SGF29 SH2B1 SH2B3 SH2D5 SH3BP1 SH3BP5L SH3RF2 SHARPIN SHC1 SHCBP1L SHMT1 SIGLEC15 SIKE1 SIPA1 SIRPB2 SIRPD SIRT1 SIRT4 SIRT7 SIX5 SKP1 SLA SLC12A4 SLC14A1 SLC15A4 SLC16A1 SLC16A5 SLC1A5 SLC22A8 SLC25A13 SLC25A23 SLC25A26 SLC25A32 SLC25A45 SLC27A1 SLC28A1 SLC2A1 SLC2A12 SLC2A3 SLC2A8 SLC30A1 SLC30A5 SLC33A1 SLC35A3 SLC35B1 SLC35D1 SLC35F3 SLC35F5 SLC35F6 SLC35G1 SLC39A13 SLC39A3 SLC3A2 SLC40A1 SLC43A3 SLC44A1 SLC45A4 SLC47A2 SLC48A1 SLC5A1 SLC67A1 SLC6A12 SLC6A4 SLC7A5 SLC7A6 SLC7A6OS SLC8A1 SLC9A1 SLCO4A1 SLFN12 SLX9 SMAD3 SMAD5 SMAD7 SMARCAD1 SMARCD2 SMDT1 SMG1 SMG8 SMG9 SMIM20 SMIM26 SMIM30 SMIM8 SMR3A SMTN SNAP47 SNAPC3 SNAPC4 SNAPC5 SNF8 SNIP1 SNRNP200 SNRNP35 SNRNP70 SNRPB2 SNRPC SNRPD1 SNRPE SNRPN SNX16 SNX22 SNX3 SNX30 SNX5 SOD2 SOST SOX13 SP1 SP110 SP140L SP6 SPATA12 SPATA18 SPATC1 SPECC1L SPEF2 SPHK1 SPINK4 SPMIP6 SPNS1 SPNS2 SPOUT1 SPP1 SPPL2A SPR SPRED2 SPRYD4 SPRYD7 SPTLC3 SQOR SQSTM1 SRA1 SRD5A3 SRFBP1 SRI SRP9 SRRD SRRM3 SRRT SRSF8 SRXN1 SSB SSBP2 SSNA1 SSR1 SST SSTR5 SSU72 ST14 ST6GAL1 STAM2 STARD10 STAT3 STEAP3 STING1 STK11 STK11IP STK17A STK36 STMP1 STOM STOML1 STOML2 STRA6 STX18 STX1A STX2 STX8 SUCLG2 SULF2 SULT2B1 SUMF2 SUN1 SUPT20H SUPT4H1 SURF4 SURF6 SUSD6 SUZ12 SVIP SYAP1 SYNC SYNJ2BP-COX16 SYNRG SYT5 SYT8 SYTL2 SYTL3 TAB1 TACO1 TACSTD2 TAF12 TAF2 TAF3 TAF5 TAFA2 TAGLN2 TAOK2 TAP2 TARS1 TAS2R13 TBC1D13 TBC1D14 TBC1D19 TBC1D22A TBC1D23 TBK1 TBL1X TBL2 TBL3 TBPL1 TCAIM TCF25 TCF3 TCF4 TCHP TCIM TCOF1 TCP11L1 TEAD1 TEFM TENM2 TENM3 TENT5A TENT5B TEP1 TEX9 TFF1 TFPI TFRC TGDS TGFA TGFBR2 TGM4 TGS1 THADA THEM4 THEMIS2 THG1L THOC5 THSD1 TIA1 TIGAR TIGD2 TIMM13 TIMM21 TIMM44 TIMM50 TIMM9 TINAGL1 TIRAP TJAP1 TJP3 TKT TLCD1 TLE4 TLK1 TLK2 TLR3 TM4SF18 TM4SF20 TM4SF4 TM7SF3 TMA16 TMBIM1 TMC1 TMC5 TMC7 TMCC3 TMED1 TMED4 TMEM101 TMEM107 TMEM120A TMEM134 TMEM135 TMEM14B TMEM14C TMEM160 TMEM167B TMEM170A TMEM179B TMEM184A TMEM230 TMEM234 TMEM242 TMEM250 TMEM254 TMEM39A TMEM40 TMEM41A TMEM41B TMEM65 TMEM67 TMEM94 TMSB4X TMT1A TMX4 TNFAIP8 TNFAIP8L2-SCNM1 TNFRSF10A TNFRSF10B TNFRSF10C TNFRSF10D TNFSF10 TNFSF15 TNFSF9 TNIP1 TNNC1 TNNI3 TNS1 TNS3 TOB1 TOMM22 TOMM40 TOMM5 TOMM6 TONSL TOP3B TOPAZ1 TOR1AIP1 TOX2 TP53I3 TP53INP1 TP53INP2 TPK1 TPM1 TPRKB TRA2A TRA2B TRAF4 TRAP1 TRAPPC1 TRAPPC3 TRAPPC6B TREX1 TREX2 TRIAP1 TRIB1 TRIM22 TRIM25 TRIM28 TRIM35 TRIM5 TRIM55 TRIM56 TRIM65 TRIM67 TRIM7 TRIOBP TRIP10 TRIP11 TRMO TRMT10C TRMT112 TRMT2A TRNAU1AP TRPV2 TRPV4 TRUB2 TSC1 TSC22D4 TSFM TSKU TSLIG3B TSNAXIP1 TSPAN16 TSPAN17 TSPEAR TSR1 TSR3 TSSC4 TTC21B TTC31 TTC32 TTC4 TTC8 TTI2 TTLL1 TTLL12 TTYH3 TUBA1B TUBA1C TUBB2A TUBB4B TUBB6 TUBG2 TUSC1 TUSC2 TUT1 TXK TXNDC15 TXNIP TXNRD1 TYR UBA52 UBAC1 UBAP1 UBB UBE2B UBE2H UBE2J2 UBE2V2 UBE4A UBIAD1 UFC1 UFM1 UFSP1 UGT1A6 UGT2B7 ULK3 UNC13D UPK3B UPP1 UQCC4 UQCRHL URB1 URGCP URM1 UROD USE1 USF2 USP19 USP2 USP21 USP30 USP48 UTF1 UTP11 UTP3 UXS1 VAMP1 VANGL2 VARS2 VCPKMT VGLL4 VOPP1 VPS25 VPS28 VPS33A VPS36 VPS51 VPS72 VSIG10 VSIR VWCE WASF2 WASHC5 WBP2 WDR1 WDR11 WDR24 WDR31 WDR36 WDR43 WDR47 WDR6 WDR74 WDR83OS WEE1 WFS1 WIZ WSB2 WWOX XPC XPO5 XPO6 XRCC2 XRN2 YBEY YBX2 YBX3 YIPF2 YJU2 YJU2B YTHDF2 YWHAH ZBBX ZBED11 ZBED8L ZBTB38 ZBTB40 ZBTB45 ZBTB5 ZBTB7B ZC3H10 ZC3H12D ZC3H6 ZC3HC1 ZCCHC3 ZCCHC4 ZDHHC17 ZDHHC18 ZDHHC4 ZER1 ZFAND1 ZFP64 ZFYVE28 ZG16B ZKSCAN5 ZMAT3 ZMIZ2 ZMPSTE24 ZNF12 ZNF142 ZNF143 ZNF148 ZNF184 ZNF205 ZNF208 ZNF212 ZNF221 ZNF23 ZNF281 ZNF292 ZNF3 ZNF335 ZNF337 ZNF33B ZNF34 ZNF367 ZNF37A ZNF383 ZNF391 ZNF423 ZNF425 ZNF436 ZNF45 ZNF460 ZNF461 ZNF473 ZNF487 ZNF511 ZNF524 ZNF527 ZNF552 ZNF554 ZNF565 ZNF574 ZNF576 ZNF580 ZNF611 ZNF623 ZNF653 ZNF655 ZNF668 ZNF669 ZNF696 ZNF7 ZNF70 ZNF721 ZNF76 ZNF778 ZNF783 ZNF786 ZNF79 ZNF837 ZNF843 ZP3 ZPBP2 ZSCAN10 ZSCAN16 ZSCAN31 ZW10
